Source: Rummagene, which extracts columns of genes from supplementary tables. Genes are given as human symbols even where the study used another organism, and not in the table's order.

Genes (54): FPR2, S1PR5, S1PR2, SSTR2, S1PR1, ADRB1, HTR2A, NTSR2, ADRB2, CCKBR, LPAR1, GRPR, RXFP1, HTR1B, SSTR1, HTR1A, SSTR5, LPAR4, GPR132, HTR1D, S1PR3, CXCR1, DRD1, SSTR3, HTR4, HTR2B, ADRB3, S1PR4, LPAR6, EDNRB, GHRHR, GPR68, GNRHR, HTR1E, BDKRB2, DRD2, HRH1, CXCR4, GPER1, LPAR5, GPR39, LPAR2, CHRM3, PTH2R, NTSR1, OXTR, EDNRA, AGTR2, FSHR, SSTR4, CCKAR, PTAFR, LPAR3, CXCR2
Column: cancers-14-02362.nxml--Unnamed_0
Caption: as novel biomarkers or docking sites for ligand decorated and drug-loaded NPs (summarized in **Table 3**)  GPCRs expressed in ovarian cancerIonicGPR39GPR68GPR132AminergicADRB1ADRB2ADRB3CHRM3DRD1DRD2HRH1HTR1AHTR1BHTR1DHTR1EHTR2AHTR2BHTR4LipidGPER1LPAR1LPAR2LPAR3LPAR4LPAR5LPAR6PTAFRS1PR1S1PR2S1PR3S1PR4S1PR5Peptide- and protein-activated receptorsAGTR2BDKRB2CCKARCCKBRCXCR1CXCR2CXCR4EDNRAEDNRBF2R (PAR1)F2RL1 (PAR2)FPR2FSHRGHRHRGNRHRGRPRLGR5 (GPR49)LHCGR (LHRHR)NTSR1NTSR2OXTRPTH2RRXFP1SSTR1SSTR2SSTR3SSTR4SSTR5

Paper: PMC9140059
